Paper: PMC13677310
Source: Rummagene, which extracts columns of genes from supplementary tables. Genes are given as human symbols even where the study used another organism, and not in the table's order.

Column: mmc3.xlsx-Table_S2-Supplementary_Table_2_Entire_list_of_differentially_expressed_genes_in_periadrenal_adipose_tissue
Genes (83): ADGRG2, APOLD1, AQP9, AREG, ARID5B, ARRDC2, BMP2, CA2, CRACDL, CSRNP1, CYP1A1, DEPP1, ELN, EPHA4, ERRFI1, ESRRG, F2RL3, FKBP5, FOSL1, GADD45B, GADD45G, GASK1A, GLUL, GPX3, HAL, ITPKC, KCNE1, KCNE4, KCNJ11, KLF9, LONRF1, LRRC38, MERTK, MICOS10-NBL1, MMP19, MT1A, MT1E, MT1M, MT1X, MT2A, MYC, NFKBIA, OR52N1, PDE8B, PDK4, PER1, PGA3, PHLDA1, PLA2G2A, PLEKHF1, PPA1, PROSER2, PTX3, RETREG1, RHOB, RHOU, S1PR3, SAA1, SAP30, SERPINE1, SH3TC1, SLA, SLC11A1, SLC19A2, SLC25A25, SLC27A2, SLC31A2, SLC38A2, SLC39A14, SLC7A8, SLCO4A1, SMIM3, TFRC, THBS1, TIPARP, TLDC2, TMEM100, TRIM42, TSC22D3, USP53, VEGFA, ZBTB16, ZFAND5

Column: mmc9.xlsx-Table_S8-Supplementary_Table_8_Entire_list_of_genes_in_each_module_identified_by_WGCNA_from_bulk_RNA-Seq_of_periadrenal_adipose_tissue
Genes (181): ACOT11, ADA2, ADAP2, ADCY7, ADGRD1, ADRB3, AKR1C3, ALCAM, ALDH1L1, ANPEP, ARHGAP4, ARL4C, ARRB2, ARRDC2, ATP1A2, BCAT1, BCKDHA, BDH1, BGN, BMF, C1QA, C1QB, C1QC, C2, C3AR1, C5AR1, C6, CCDC141, CCL3, CCL3L1, CCL3L3, CCL4L1, CD14, CD163, CD163L1, CD209, CD4, CD53, CD68, CD84, CHI3L1, CKMT1A, CKMT1B, CKMT2, CLSTN2, CNKSR2, COBL, COL14A1, CPZ, CR1, CS, CSF1R, CSF2RA, CTSS, CYBB, CYC1, CYP1A2, CYTH4, DGAT2, DNAJB1, DOCK2, DPP10, DUSP4, EMILIN2, F13A1, FAM20A, FAR2, FASN, FCER1G, FCGBP, FCGR2A, FGD2, FMN1, FOLR2, FRMD4B, GLDN, GLIPR1, GPNMB, GSTT1, HBA1, HBA2, HBB, HK2, HLA-DMB, HMGCS2, IL10RA, IL2RA, IQGAP2, ITGAM, ITGB2, KCNAB2, KCNE1, KLK8, KLRK1, LGI2, LGMN, LUM, LYVE1, LYZ, MARCO, MMP9, MMRN1, MPEG1, MRC1, MS4A4A, MS4A6A, MS4A7, MSR1, MT-CO3, MT-ND2, MYH1, MYO1F, NAIP, NCF2, NCF4, NCKAP1L, NPL, NR4A2, NXPH4, OGDHL, PARVG, PCK1, PDE8B, PEG10, PIK3AP1, PLA2G2A, PLA2G7, PLCB2, PLEK, PLEKHG5, PLIN5, PLTP, PLXDC1, PPP1R3C, PRDX6, PRG4, RASGEF1B, RGS3, RNASE1, RXRG, RYR1, S100B, SCN9A, SFRP2, SFRP4, SGK2, SIGLEC1, SIGLEC14, SIRPB2, SLC11A1, SLC18B1, SLC27A2, SLC27A6, SLC2A4, SLCO2B1, SMOC1, SNCG, SPON1, SPP1, SPX, SRGN, STAB1, SYK, SYT1, TC2N, TFCP2L1, THBS2, THBS4, THRSP, TIMP1, TMEM176B, TNC, TRIM14, TRPM3, TTN, TYROBP, UCHL1, UCP1, UQCRB, VCAN, VSIG4

Column: mmc9.xlsx-Table_S8-Unnamed_2
Genes (45): ADRA1A, AMOTL2, ANGPTL4, ANKRD20A1, APOB, AREG, C4B, CACNA2D1, CASQ2, CCL8, CEMP1, CNTNAP2, DDIT4, DUSP10, ELN, ENPP1, FHOD3, GCOM1, GREB1, HEPN1, HSPA1A, HSPA1B, IGFBP5, KIAA0408, KLHL31, MCOLN3, MRC1, MYOC, MYZAP, NPIPA3, NTRK3, NUDT4B, NWD2, PCSK6, PDE11A, PHGDH, PI16, PLEKHF1, POU6F2, RGPD1, RYR2, SAA1, SAA2-SAA4, SCD, WASHC2A

Column: mmc9.xlsx-Table_S8-Unnamed_4
Genes (60): ADAMTS1, ADAMTS4, AREG, ATF3, C11orf96, C1orf198, C7, CCL2, CCL4, CCN1, CRISPLD2, CXCL14, CXCL2, DNAH6, EGR1, EGR2, EGR3, ELOVL7, FAM107A, FCGR3B, FGFBP2, FILIP1L, FOSB, GFPT2, GPRC5A, HBEGF, IL6, KLF4, LOX, MEDAG, MFAP5, MMP19, NABP1, NAMPT, NFKBIZ, NNMT, NR4A1, NR4A3, OSMR, PDPN, PKD1L2, PLXNB3, PTGS2, PTX3, RCAN1, S100A8, S100A9, SAA2, SAT1, SCARA5, SERPINE1, SLC2A3, SLCO4A1, SOCS3, STC1, TBX5, TFRC, THBD, THBS1, VMP1

Column: mmc9.xlsx-Table_S8-Unnamed_6
Genes (48): ABCB1, ABCC3, ADGRL3, ADRB1, AKR1B1, ALKAL2, AOX1, APLNR, APOE, BMP3, CCBE1, CXCR4, CYP11B1, CYP17A1, CYP21A2, DHCR24, DLK1, DNAH11, G0S2, GLYAT, GOLGA8O, GRAMD1B, HSD3B2, HSPA4L, ITGB8, KCNK3, MERTK, MYO7A, NBPF15, NCAM1, NR5A1, NRCAM, OSR1, POC1B-GALNT4, PRLR, PROX1, PSD3, RAP1GAP, RGPD5, RTL1, S1PR3, SCARB1, SHC3, SLC16A9, SORBS2, STAR, SULT2A1, THSD4

Column: mmc9.xlsx-Table_S8-Unnamed_8
Genes (29): AZGP1, CACNA1I, CLIC6, CXCR5, DDX3Y, DPP6, EIF1AY, GOLGA8Q, GYG2, HLA-DQA1, HLA-DRA, HLA-DRB5, JCHAIN, KDM5D, NLGN4Y, NPY1R, PAMR1, PCLO, PEG3, RGPD2, RPS4Y1, S100A1, SCIN, SUSD2, TBL1Y, TRABD2A, USP9Y, UTY, ZFY

Column: mmc9.xlsx-Table_S8-Unnamed_10
Genes (38): APOLD1, BTG2, CDKN1A, CSRNP1, DEPP1, DTX4, FADS1, GADD45B, GADD45G, GFRA2, GJA1, HRH1, HSPD1, ITPKC, LDLR, LONRF1, MT1A, MT1E, MT1X, MT2A, MYC, NDRG4, PDK4, PER2, PPIF, PTPRD, RHOB, RHOU, SLC19A2, SLC25A25, SLC2A14, SLC39A14, SMIM3, SOX17, SPSB1, TBC1D3, TIPARP, VEGFA

Column: mmc9.xlsx-Table_S8-Unnamed_12
Genes (30): ACTA2, AHNAK2, CCN2, CNN1, DES, F2RL3, FLNC, FN1, GASK1A, GREM1, HS3ST2, ITGA8, ITGBL1, MGP, MPZL2, MYH11, MYOCD, NPNT, NPY5R, PDLIM3, PLA1A, PLAT, PLCXD3, PTCHD1, PTGIS, SLC14A2, SLCO2A1, TAGLN, TIMP4, TPRG1

Column: mmc19.xlsx-Table_S18-Supplementary_Table_18_Entire_list_of_genes_in_each_module_identified_by_WGCNA_from_RNA-Seq_of_periadrenal_adipose_tissue
Genes (64): ACO2, ACOT11, ADRB3, BCKDHA, BDH1, CA12, CCL3, CCL3L3, CCL4L2, CFTR, CKMT1A, CKMT1B, CKMT2, CLSTN2, CLSTN3, COBL, CS, CYP1A1, CYP1A2, DCXR, DGAT2, DPP10, ECHS1, EMB, FABP3, FAR2, FAT3, FLNC, FN1, HLA-DQA2, HMGCS2, LDHD, MROH7, MT-ATP6, MT-ATP8, MT-CO1, MT-CO2, MT-CO3, MT-ND1, MT-ND2, MT-ND3, MT-ND4, MUC20, NPY1R, NTRK3, NUDT4B, NXPH4, OGDHL, PCSK6, PDE8B, PPA1, PRDX6, PTGIS, PXMP2, RETREG1, RGS3, RGS6, RXRG, SEMA3B, SGK2, SLC27A2, SLC4A4, TBATA, UCP1

Column: mmc19.xlsx-Table_S18-Unnamed_2
Genes (77): ACKR1, ADAMTS1, ADAMTS4, ADAMTS9, ADGRD1, APCDD1, APOLD1, AREG, ATF3, BHLHE40, C11orf96, C7, CCL2, CCN1, CDKN1A, CHSY1, CRISPLD2, CSRNP1, CXCL14, CXCL2, DEPP1, DNAH6, DUSP1, EGR1, EGR2, EGR3, F2RL3, FOSB, FOSL2, FRMD1, GADD45B, GPRC5A, HMOX1, IL6, ISY1-RAB43, JUNB, KLF4, LDLR, MAFF, MAT2A, MCL1, MEDAG, MMP19, MPZL2, MYC, NABP1, NAMPT, NFKBIZ, NNMT, NR4A1, NR4A2, NR4A3, PDLIM3, PKD1L2, PLAT, RAMP3, RASD1, RCAN1, S100A8, SAA1, SAA2, SELE, SERPINE1, SGK1, SIK1, SLC25A25, SLC2A3, SLC39A14, SLCO2A1, SOCS3, SOX17, SPRY1, STC1, TBX5, THBD, THBS1, ZFP36

Column: mmc19.xlsx-Table_S18-Unnamed_4
Genes (39): ADM, ARID5B, ARRDC2, CADM2, CCL8, DTX4, ELOVL7, ERAP2, ERRFI1, F3, FKBP5, G0S2, GADD45G, IRX6, ITPKC, KLF9, LONRF1, MT1A, MT1E, MT1M, MT2A, NFKBIA, PDK4, PER1, PHLDA1, PLA2G2A, PLEKHF1, PTX3, RASL11A, RHOU, SLC7A8, SLCO4A1, SMIM3, TF, TIPARP, TMEM100, TSC22D3, VEGFA, ZFAND5

Column: mmc19.xlsx-Table_S18-Unnamed_6
Genes (29): ABCC3, ADGRL3, ADRB1, AKR1B1, ALKAL2, APOC1, CHGB, CNN1, CYP11B1, CYP17A1, CYP21A2, DES, DHCR24, DNAH11, HSD3B2, ITGA8, KCNK3, MYH11, NBPF15, NCAM1, NR5A1, PLCXD3, PNMA6A, PRLR, PRUNE2, SLC16A9, STAR, SULT2A1, UNC80

Column: mmc19.xlsx-Table_S18-Unnamed_8
Genes (132): ACP5, ACTA2, ADA2, ADAP2, AIF1, APOB, ARHGAP8, ARL17A, ARL4C, ARRB2, ATP1A2, AZGP1, BCAT1, BMF, C1QA, C1QB, C1QC, C2, C3AR1, C5AR1, C6, CCDC141, CCN2, CD14, CD163, CD163L1, CD209, CD4, CD74, CD84, CHI3L1, CMKLR1, COL14A1, CR1, CRYAB, CSF1R, CSF2RA, CTSS, CXCR4, CYBB, CYTH4, DNAJA4, DOCK2, F13A1, FCGBP, FCGR2A, FCGR2C, FMN1, FOLR2, FYB1, GJA1, GLIPR1, GPNMB, GSTT1, GYG2, HILPDA, HLA-DPA1, HLA-DQA1, HLA-DRA, HS3ST2, HSPE1, IL10RA, IQGAP2, ITGAM, ITGB2, KCNAB2, KCNMA1, LEP, LGI2, LGMN, LILRB5, LUM, LYVE1, LYZ, MARCO, MERTK, MGP, MOCS1, MPEG1, MRC1, MS4A4A, MS4A6A, MS4A7, MSR1, MYO7A, MYOF, NCF2, NCF4, NCKAP1L, NDRG4, NIPSNAP3B, NPL, NQO1, OLFML2B, PCK1, PHGDH, PLA2G7, PLEK, PLTP, PLXDC1, PPP1R3C, RBM47, RGPD1, RGS1, RGS2, RNASE1, RYR1, SFRP4, SIGLEC1, SIGLEC14, SIRPB2, SLC2A4, SLCO2B1, SMOC1, SNCG, SPI1, STAB1, SYK, SYNPO2, TAGLN, TFCP2L1, TFRC, THBS4, THEMIS2, THSD4, TIMP1, TNC, TRPM2, TRPM3, TTN, VCAN, VSIG4

Column: mmc19.xlsx-Table_S18-Unnamed_10
Genes (86): ADAM33, ADRA1A, ADRA2A, ANKRD20A1, C1orf198, C4A, C4B, CASQ2, CCDC3, CCL21, CEMP1, CNGA1, CNTNAP2, COL1A1, CYSLTR2, DCN, DNAJB1, DUSP4, ELN, FHOD3, FMO3, GALNT17, GCOM1, GOLGA8O, GOLGA8Q, GPX3, GREB1, GREM1, GSTM1, HBA2, HEPN1, HLA-DRB5, HOXC10, HSPA1A, HSPA1B, HTRA3, ID1, IGFBP6, JCHAIN, L1CAM, MCOLN3, MFAP5, MMRN1, MYH1, MYOC, MYZAP, NFE2L3, NLGN4Y, NPIPA8, PAMR1, PCLO, PDE11A, PDGFRL, PEG10, PEG3, PI16, PLXNB3, POC1B-GALNT4, PPP1R15A, PPP1R1B, PRG4, PRODH, PTCHD1, RELN, RET, RGPD2, RGPD5, RPSA2, RYR2, SAA2-SAA4, SCARA5, SCD, SCIN, SCN7A, SERPINH1, SLC14A2, SMN2, SPON1, SPP1, SPTB, ST20-MTHFS, TBC1D3, TBL1Y, TIMP4, TNXB, WASHC2A
